Gene lists read by software from the paper's tables and supplementary files (Rummagene). Names were converted to human gene symbols, whatever the organism studied; row order is not kept.

Genes (7): GAPDH GCLC HMOX1 KEAP1 SMAD2 SMAD3 SMAD4
Column: 41598_2025_Article_3526.nxml-Table_1-Antibodies

Paper: PMC12116857
